Gene lists read by software from the paper's tables and supplementary files (Rummagene). Names were converted to human gene symbols, whatever the organism studied; row order is not kept.

Genes (158): AADAC, ABTB3, ACP5, ADAMTS18, ADAMTS4, ADIRF, ADPRHL1, ADRB2, AGMO, ANKRD2, AOX1, APOBEC3C, APOBEC3F, APOBEC3G, APOLD1, AQP3, AQP5, ATP8A2, BATF3, BCHE, BCL2A1, C1orf21, CAMK1G, CAP2, CCNA1, CCND2, CDCP1, CEMIP, CETP, CIDEA, CIMAP3, COL17A1, COL3A1, COL4A6, COLEC11, CPXM2, CSF2, CXCL6, DDX3Y, DENND2D, DIRAS3, DNAH5, DNAJC12, DOK5, EBF3, EDA2R, EFHB, EIF1AY, ESR2, FAM162B, FAT3, FERMT1, FLRT3, FRAS1, FXYD6, G0S2, GCKR, GPER1, GSTT1, GUCY1A2, HBG1, HOXC8, HS3ST1, HS6ST3, HTR2B, HTRA3, IGFBP5, IGK, ITGA4, KBTBD11, KCNAB1, KCNG1, KCNJ12, KCNMA1, KDM5D, KIAA1217, KIF19, KRT19, LAMB3, LAMC2, LY6K, LYPD5, LYVE1, MAN1C1, MILR1, MVP, MX1, MYO5B, MYO7A, NAP1L2, NDN, NEURL3, NLGN4Y, NOD2, NPL, NTM, NTSR1, PARP15, PER3, PHEX, PIEZO2, PLAAT1, PNMA2, PNMA8A, POU4F1, PRND, PSCA, PTPN22, RAB38, RAB3B, RASSF5, REM1, RHOF, RLN1, RPS4Y1, RPS4Y2, SCAMP5, SCNN1B, SECTM1, SERPINB2, SERPING1, SESN3, SH3GL2, SIAE, SLC16A9, SLC2A3, SLC47A1, SLC6A6, SLCO2B1, SPTLC3, SSTR2, STC1, SUCNR1, SYBU, TCF15, TEKT4, TESC, TIMP4, TMEM158, TMEM163, TMEM45B, TOM1L1, TSLP, TTC39A, TXLNB, UTY, VAT1L, ZFHX4, ZFP57, ZFY, ZNF135, ZNF366, ZNF415, ZNF454, ZNF667, ZNF682, ZP3, ZSCAN18
Column: pone.0099733.s006.doc-0-2
Caption: **Tables S3**  Down-regulated genes in the microarray. Gene expression on CD34+-derived ECs in co-culture at day 6 and 3 was significantly different regarding BBB markers, specifically for efflux transporters including solute carrier family members SLC2A3, SLC6A6 and SLC47A1 (downregulated at day 6) and non-BBB markers such as channels and extracellular matrix. These results show that the induction process is a dynamic process affecting the expression of transporters, channels and ECM components.(DOC)  Click here for additional data file

Genes (59): AADAC, ABI3BP, AKAP9, AMT, AMY1C, AMY2B, ANKRD36B, AOC3, APOA1, AVIL, BCO2, BLID, BST2, CENPE, CEP290, CEP44, CFAP74, CHMP1B, CP, DOP1A, DPY19L2, DST, EBF1, FCRL4, GALNT3, GNAS, GOLGA8A, IFNE, IL7, JAKMIP3, KDM4C, KIF20B, KRIT1, LGI4, LRRIQ3, LUC7L3, NDUFAF6, PDE4DIP, PDZK1, PHC3, PNISR, PNPLA7, PRKAA2, RGS7, SF1, SHPRH, SLC23A3, SLC25A27, SLC44A5, STPG4, TAS2R19, TAS2R45, TBX15, UTP23, VPS13C, VXN, WIF1, ZMAT1, ZNF100
Column: pone.0099733.s007.doc-0-2
Caption: Tables S3 and **S4**  Up-regulated genes in the microarray. Gene expression on CD34+-derived ECs in co-culture at day 6 and 3 was significantly different regarding BBB markers, specifically for efflux transporters including solute carrier family members SLC30A3, SLC26A10, SLC13A3 and SLC44A5 (upregulated at day 6) and non-BBB markers such as channels and extracellular matrix.(DOC)  Click here for additional data file

Genes (146): A2M, ACKR1, ACSM1, ADRA1B, ALDH1A1, AMPH, ANTXR1, ARL17B, ATP8A1, AUTS2, BEND5, BGN, BHMT2, BMP4, C19orf33, CARMIL1, CCDC102B, CCDC3, CD69, CDH11, CGREF1, CHMP1B, CLEC3B, CLEC4M, COCH, COL12A1, CP, CPE, CTTNBP2, CX3CL1, CYP26A1, DDIT4L, DIPK1A, DNASE1L3, DOCK8, DYNC1I1, EEF1A2, EGFLAM, EHD3, ELN, ENTREP1, ERICH5, F2RL2, FABP4, FAM169A, FAP, FBLN5, FBXL16, FGF13, FHOD3, FMO3, FMOD, FREM3, GALNT14, GAS1, GFPT2, GGT7, GJA5, GSTM4, GSTM5, GSTT2, GUCY1A1, GUCY1B1, GXYLT2, HEY2, HLA-DPB1, HOXB9, HOXC10, IL18RAP, INHBA, ITLN1, ITLN2, KCNK1, KLK1, LCP1, LYPD1, MAL2, MAP9, MGP, MMP10, MMP28, MMP7, MOV10L1, MRAP2, MS4A4A, MYH11, NAIP, NLRP14, NLRP2, NPR3, NRG1, NUPR1, OLFML2A, OTOGL, PDE1A, PDGFRB, PLVAP, POTEB, POTED, PRR15, PSG1, PTH1R, RAB3C, RASL11B, RBMXL2, RBP1, RFLNA, RGMA, RGS7, RIPPLY2, RTKN2, RTP4, SCUBE2, SDC2, SELENOP, SEMA3G, SETBP1, SLC13A3, SLC30A3, SLC44A5, SNAP91, SNCAIP, SNTB1, SORBS1, SPARCL1, SPESP1, SPINK2, SPINK5, SPINT2, STAT4, STMN3, SULF1, SULT1E1, TBX15, TMC8, TMEM100, TMTC1, TNFRSF11B, TP53TG3, TRAM1L1, TRIML2, TSPAN8, TXNRD2, UCHL1, XYLT1, ZNF641
Column: pone.0099733.s007.doc-1-2

Paper: PMC4061029
